Gene lists read by software from the paper's tables and supplementary files (Rummagene). Names were converted to human gene symbols, whatever the organism studied; row order is not kept.

Genes (35): ACVR2A ADCY5 ARRB1 CACNA1I COL4A2 COL6A3 DRD1 DUSP1 F2RL3 FGF21 FGFR2 FRMD1 FSHR HSD3B1 ITGAV KRAS LAMA2 LEF1 MAGI1 MAP4K1 MAPK10 MAPK8IP2 MTNR1A NOS2 PCK2 PDE10A PPARGC1A PRKAR1B PYGB RPTOR RXFP2 RYR1 TAB2 VASP VWF
Column: Table_1.xlsx-Supplementary_Table_2-Unnamed_8

Paper: PMC12184774
